Paper: PMC5653852
Source: Rummagene, which extracts columns of genes from supplementary tables. Genes are given as human symbols even where the study used another organism, and not in the table's order.

Column: 41598_2017_14310_MOESM7_ESM.xlsx-Supp2_new-GeneSymbol
Caption: Dataset 6
Genes (283): LAMB2, LIMK2, PIGT, IFT81, ASIC3, AQP11, BAG6, NRM, BAG3, FFAR1, TTC32, PLPPR3, RBM10, BMAL1, GPR37L1, HLF, CIMAP1B, NOX4, CYP27A1, KRT13, RCSD1, SPMAP2L, DNAJC14, KRT5, SLC75A1, NLRP7, AFAP1L2, COG2, SLC25A17, PRPH2, RASGRP4, RTN4, TBATA, SMOC1, TACR1, C4B, TPD52L2, CADPS2, BEND2, OSTC, CCL14, RRN3, ZRANB1, S100A6, ZNF658, HDC, ADGRA1, DDOST, IRF2BP2, GREM1, EXD2, CCNP, KDM6B, GPATCH2L, TMOD1, TTYH1, CFAP161, PRDM7, TRPC4AP, HOXA1, CAPN1, SNTN, GRAMD1B, PPP3CB, KRTAP4-2, KLF6, LDAF1, CDK5, ROPN1L, NFIC, CCNY, ADGRG2, NAIF1, SEMA6C, SRD5A1, OASL, LYPD4, KCTD15, GTPBP3, PRAMEF7, CHKB, SAPCD2, IL2RA, PTOV1, HEPACAM2, CD82, SMPDL3B, USP31, PAX2, PPP1R1A, CEACAM20, ZNF157, LILRB1, KEAP1, JCHAIN, CLEC16A, TRA2B, ENTREP3, RTKN, DERL2, HFE, TGIF1, AKIRIN1, MBOAT7, KCNIP2, IGF2BP2, RPAP1, SHFL, CATSPERQ, ARSH, NUTM2A, SLC60A1, TGFB2, POLR2J2, CARNS1, C11orf87, CHD3, PYROXD2, POLD2, IFITM5, ZBTB7A, CDHR1, PTEN, PLD4, DNAI2, FYCO1, HSF4, CEACAM19, HDAC10, IL17RC, GSTZ1, CIART, NPW, C19orf81, BAIAP2L2, PTBP1, ZBTB22, OR2AG2, HMOX1, RABL6, HLA-DQB2, SLC16A9, NR6A1, SEMA4F, SGSM3, FASTKD4, MRPS18B, TCTN1, SORBS3, RASIP1, CCNJ, ZNF682, CUL4B, KIAA1217, DNAJA1, ESM1, CD1E, SLC6A8, TMEM91, ZNF718, FAHD1, FBXO2, ZNF524, MCL1, HMBOX1, MIER3, DCPS, SYNPO, KRTAP3-1, UBXN1, CACNA1G, OSTN, POU3F1, FFAR3, NUP50, PDE9A, FA2H, KLHL13, VXN, ARAP3, CCR7, MRI1, CACNA1C, BCS1L, TAGAP, GABRG1, COL13A1, TREX1, IFIT3, RIPOR2, HOXB4, TMEM8B, NPBWR1, GLI2, FGA, FAM217A, STIP1, GLO1, HLA-DMA, CRB1, ACTN4, MSL3, CARD9, FCAR, ZSCAN18, PDIA6, ZMYND10, MOSPD3, CIMAP1D, FHOD3, CAMTA2, MS4A3, RASSF4, PHACTR3, SPACA3, CIZ1, CYBC1, SLC4A3, OSCAR, PTCH2, ABLIM3, EPB41L2, DHODH, BTG1, SLC34A1, HSPB7, ARMC12, BTC, LGI4, NT5M, GPD1L, PRC1, SP1, ARHGEF3, ALDH3B2, COL1A1, CC2D2A, IL6, MROH8, MMRN1, COG8, RHEX, PCDH15, MPEG1, MT1H, IGSF9, SPRED2, UTS2R, ASPHD1, OR2F1, PAEP, ATP2A1, MKNK2, PLPP2, CHPF2, ADAD2, VARS1, PEDS1, PGAP2, PDPN, ABCA7, RIPPLY3, CACYBP, USP5, TPD52L3, TBCD, EFEMP1, PER1, IDO1, EGFR, PGA5, STRIP2, CCL11, TANGO6, PRR22, APLN, TPM1, MPND, NELL1, MLX, CHRDL1, SPRED3, ADAR
